Source: Rummagene, which extracts columns of genes from supplementary tables. Genes are given as human symbols even where the study used another organism, and not in the table's order.

Genes (7): KRT5, GATA3, CDH1, ZEB1, FOXA1, KRT14, CLDN1
Column: main.nxml-Table_2-Antibody_marker; mmc5.docx-1-Antibody_marker

Genes (1404): KRT23, OXGR1, VEPH1, ADGRF1, PCLO, SCN1B, CA2, SIPA1, HLA-DRA, KIF5C, CLDN4, TSPAN5, GGT7, SLC16A9, NRG2, CNTNAP3B, ADAMTS15, CA13, ZNF229, ZFP37, ZNF320, FCGRT, ITGB3, PLA2G2A, PNPLA3, THBD, JPH2, PNCK, PTPRQ, TREM1, CEACAM6, MOXD1, LY6D, ZNF114, SULT2B1, SHC3, CGREF1, VSIG2, DSC2, CHSY3, ANXA6, FGF1, DAPK1, NAALADL2, ADH7, SAMD5, KIAA0040, MPP1, AKR1C1, NOD2, GPRIN3, BMP7, CILP, NECTIN4, MAP3K7CL, HMCN1, TNS1, DUOX2, C16orf54, NUP62CL, FMNL1, RGPD1, ZNF415, LPAR5, MLXIPL, DLG3, SLC2A10, MMP28, PWWP3B, PPP1R1B, KRT77, STC2, TC2N, L3MBTL4, PARD3B, WNK4, CSAG1, CFH, GUCY1A2, GBP6, TMEM79, SERPING1, PIK3C2G, SYNPO, CYP2J2, PMP22, NGFR, NRG4, GOLT1A, SPARC, COL5A2, PTGR1, SYBU, LCK, EYA2, FAM171A1, IL1RAP, GABBR2, NEDD9, PRTG, MAL2, KCTD14, CYP4F3, RTN4RL2, EFEMP1, TMPRSS2, IL6, ENG, FLNC, HLA-B, WNK2, GPR157, CADM1, HOXA6, CLIC3, BLID, ODAM, FOXQ1, TNFRSF19, SERPINB2, EIF5A2, OLR1, SHISA2, MTCL1, SERINC5, SPRR1A, OLFM2, STON1, TRPV3, KEL, NLGN3, ARHGEF35, DEPP1, CSTB, GJA3, CYP4F12, BDKRB1, MATN2, S100A14, ERVMER34-1, KRT19, SPRR3, ZNF704, ARHGAP22, H2BC3, RBPMS2, P2RX6, CREG2, ITGA1, C1orf21, QPRT, COL18A1, LUZP2, POU2AF3, RERG, CCN6, KCNK6, S100A8, PCDHB2, NXPH4, FAM3D, MLPH, HOXD10, SCGB1A1, HOXA10, KLC3, SOX7, CPNE8, MSI1, SLC45A3, COL4A1, MYCL, ARHGAP29, RFTN1, EPB41L4A, MAB21L4, OR5P2, NKAIN2, TSPAN8, LIPK, TGFBI, ADGRB1, SERPINB4, CREB3L1, NRIP3, PODXL2, ARSJ, FN1, CLDN7, MSMB, FZD8, SYNE3, LIX1L, CEMIP, TCF4, LAMA1, ADAM28, SCIN, GDF15, UGT8, PIK3CG, RGS20, MEST, HMGCS2, MYO1C, APOL4, HACD4, CERS3, KIF12, TOX, ZNF682, FBXO17, TRPV4, CDYL2, PDE3B, DSG3, CALML3, EGR1, GMFG, AGR2, HOXA11, CCR7, PADI1, CYS1, PLTP, DNAJC6, TINCR, BCAM, LGALS9, MAP7D3, FIBIN, SACK1E, NAPRT, GPR78, IGF2BP1, S1PR3, DEPDC7, CKMT1A, NME4, DOCK8, BBOX1, ABCC3, KRT6C, TDRP, KRT6A, MCF2L, EN1, LARGE1, PTX3, S100A1, TMEM158, ENTREP1, NRN1, ST3GAL1, KRT20, MAP1LC3A, COL1A2, NAV3, S100A12, EDNRA, MGLL, ANGPT1, SLC26A11, MISP, ALDH1L2, ST6GAL1, ALDH1A1, ZNF470, ZFY, SELENBP1, WIPF1, VGLL1, TRNP1, FGFR3, DSC3, CRACR2B, PLCH2, HES2, PRDM8, GPR85, CYP2C18, PKP1, AKR1C2, SOX2, SPINK4, GAL, SLC4A3, IL1RN, BCL11A, CSF3, ATP2C2, GNG11, PGCKA1, ANXA8L1, ABCG1, RASSF2, KRT9, DLG4, ERBB4, GPR15LG, HLA-DPA1, NGEF, HCAR2, TLR4, BOC, MMP1, SELENOP, EPHB3, ZNF93, BCAS1, PTPRH, PRICKLE2, DUOXA1, CD302, NUP210, ZNF506, DIO2, G0S2, FYB1, WASHC1, ZFHX4, ALDOC, LRIG1, TMEM106A, KRT13, HSD17B3, LOX, TIMP4, CTHRC1, GFOD1, CXCL12, ZNF347, KCTD16, PRR15L, GPC4, CCNA1, SERPINF1, ITGB6, TPPP3, DMBX1, PDE9A, SACS, AFAP1L2, SOSTDC1, PRKAA2, PERP, RGS16, MAGEA3, TMEFF2, COL7A1, BEND5, GALC, DKK3, IFNE, C5, BNIPL, RAB3B, DAPL1, DCAF6, TMEM171, CDH3, TREM2, UPK1B, SEL1L3, FRY, TANK, ABCA1, COL16A1, DOCK10, ZNF420, ALDH1A2, NEXN, SERPINB3, CLDN1, TMPRSS4, EPN1, ABCB11, STEAP2, BACH2, PCP4L1, CASP14, SBSN, KLHL30, SYCP2, DLX6, TMEM25, NRSN2, COL4A5, CTSF, DRC9, AKAP12, RGS17, LRMDA, IGSF9, MAOA, CEL, TM4SF19, ABCA9, MAMDC2, DUSP23, MUC2, CAVIN3, NREP, THBS2, RGL3, GCSAM, DACH2, INHBA, WNT16, CEACAM1, ZNF606, RASGRF2, CCDC3, IGFL1, C1R, NPNT, GALNT13, GRB10, SLC16A2, CHRM3, DLX2, AMOT, MT1M, ATP10B, NYAP2, SLC2A3, TCN1, KRTCAP3, NCF4, NDRG2, HOXA9, CSF1, TBC1D30, SLITRK6, RPL39L, IL9R, ETV1, CYP4B1, COL12A1, APLN, PLBD1, RSAD2, COL17A1, MPPED2, ABCB6, DHRS2, ZNF239, AADAC, ZNF736, SV2A, LXN, STMN3, RASL11B, TUBB2B, SHOC1, GASK1B, CLCA4, ACOT2, LCP1, SERPINB1, TRAM2, AGMO, S100P, ZNF570, ELN, KRT5, COL3A1, ZIC2, ABCA3, RAB6B, KCNS3, PNMA2, CSTA, B4GALNT3, CRIP1, NYNRIN, ZNF737, CP, S1PR5, GRHL3, SACK1A, ZNF883, PTHLH, CHST7, VSNL1, STEAP1, SLC40A1, TMEM238L, TRIM2, PI3, EIF1AY, GJA5, SRCIN1, CCRL2, CALB2, SARM1, CD14, TMPRSS11E, GJB4, HOXD13, RBMS3, APBA2, SLC46A3, SLC43A1, SULT1C2, CALML5, FLI1, MCOLN3, BNC1, AHNAK2, CPAMD8, SGK2, THEM5, GMPR, LOXL2, ARHGAP40, ANXA9, TUB, ACVR1C, CPA4, L1CAM, CCND2, SIGLEC15, CAPS, MAP6, CNIH3, LIPC, PODNL1, MERTK, MSLN, TUBB6, S100A4, SERPINB13, PSMD5, LYPD1, NNMT, RHOF, ASPHD1, FABP4, UGT1A7, NOTCH3, ZNF844, PDE10A, LIPG, MT1F, FCGBP, ALDH3A1, SPRR1B, TMCC3, DLL3, C1orf116, MAMLD1, CDA, NFATC2, CRISPLD1, CARD14, NPDC1, LRP3, ARHGAP31, AREG, RPS6KL1, MMP13, SPOCK1, TNNI2, ARHGEF16, TSPAN12, SLC24A3, ZBP1, ANO1, FAM149A, CCDC74A, DOCK3, GPNMB, SLC22A23, TMEM125, MELTF, LY6K, SEMA6A, PDZK1, SLFN11, KRT10, CYBRD1, SLC38A5, RASD2, VASN, LSP1, FOXA1, PLXNC1, PPP1R14C, GATA3, CIITA, SLC28A3, KRT1, ANO5, RAPGEF4, AKR1C3, BHLHE41, PROS1, TMEM156, EVPL, RANBP17, SRGN, CD36, EVPLL, SCEL, SECTM1, SLC12A8, CPVL, CPQ, LRP12, SRGAP3, CRLF1, AQP3, MAP1B, POF1B, CYP3A5, SLC60A1, STK32A, EPN3, ACOT11, OXCT1, EHD2, MOB3B, ADH1C, RAB38, CASKIN1, PLA2G7, DSP, PROX1, FAT2, ZNF569, MMP12, SLC43A3, MMP10, CXCL17, TMEM139, ALOX5, NALCN, PLCB4, CPS1, GAMT, GRB7, MSX2, SPOCK3, KRTAP5-9, XKRX, HSD17B14, ILDR1, PTGS2, KREMEN2, HOXB5, ZNF532, BICDL1, PELI2, P2RY2, OR13H1, PLAAT2, MX2, APCDD1, LAMA3, GPX8, ZNF85, BATF, MDK, CCL5, MYEF2, TMSB15B, FOXL1, MUC20, SLIT3, SERPINA3, IGFL2, SYT7, TRABD2A, TTC9, HOXB2, C1S, SNCG, TSPYL5, RAB39B, SACK1B, ARNT2, H3C3, PDZK1IP1, UGT1A1, BDH1, ZDHHC1, PLA2G4F, SUSD2, ELF5, PKN3, TMEM45A, SRPX, CIB2, GABRA3, GDA, TRHDE, RARRES1, EDAR, LYL1, PACRG, ZNF665, PRODH, ZC3HAV1L, EML1, LAMA4, EDARADD, HOXB9, DPYSL2, KRT14, TCAF2, PAPSS2, MGST1, RNF43, SETBP1, MEIS3, MAP7D2, SLC9A9, TRPC1, ABCA12, POU2AF2, PTN, CXCL10, NMNAT2, RAET1E, P3H2, SGCB, TCIM, SAA1, AKR1B10, TH, CD69, WNT9A, HSD11B2, WNT4, HSD17B2, SDCBP2, KLF12, CFD, DYNC1I1, PIGR, ALDH1A3, AIM2, ACTRT3, TPM2, PSCA, PCDHB5, SPATA18, CALHM3, CX3CL1, C9orf152, LHX1, IGFBP5, CSAG3, KYNU, ZNF429, EGFL6, FAM167A, SGPP2, RBP7, PCDH9, CHST3, SH3BGRL2, SEMA3D, MBD5, EPHA7, KLF9, KCNK5, NUDT7, KLHL4, NMB, HS6ST3, SDC2, PCDH18, DPYSL3, GALNT5, CDH10, ST6GALNAC2, MMRN2, ZNF300, BATF3, NOX5, CDH2, APOL1, ADAM19, TMEM59L, ADAM23, NKD2, PCDHGA9, ACKR3, GABRQ, FKBP11, STAT5A, MSN, AHR, MCAM, KRTAP5-7, NCKAP5, HOXB8, DENND5B, SOX21, SYNM, ZNF793, TBX6, KLHL31, TENM3, ENPP4, PRTFDC1, ALDH3B2, HYI, HIVEP3, LUM, FCRLB, RHOBTB1, HAS3, IKZF3, NRARP, CPE, ACAA2, COL4A6, ICAM1, IVL, RASEF, TMEM52B, TTC28, EPCAM, EMX2, MTAP, TNFRSF1B, TNFRSF11B, CXCL1, BAALC, MILR1, H1-1, AKR1E2, RASSF9, STOM, SLC6A2, RHBG, FLRT2, GSTT1, CFAP299, BMP3, PRDM5, KRT6B, PCSK5, DMBT1, ARL14EPL, SLC29A4, LARGE2, GJB3, ARL14, PNKD, GGT6, FGFR4, KLHDC7A, TRIM31, CCSER1, SLC16A14, CDH26, GSTM3, TCEAL8, TRAM1L1, SPTSSB, COLEC10, MRC2, SYTL1, GAL3ST4, ZEB2, CAB39L, FGD2, IFITM10, TGFB1I1, PARM1, IFNA13, TMEM74B, PKIB, DCLK2, BPIFB1, CAPN8, PCDHB6, EDIL3, ALPP, EYA4, ARHGEF4, ITGB8, PPP1R9A, HEY1, ADCY1, HOXC10, PLB1, SLC7A11, TP73, PLA2R1, APOBEC3D, ALDH1L1, SCNN1A, PALMD, CST6, RHOU, ACP5, HOXB6, IL20RB, IFIT2, TMT1A, CD74, SMPDL3B, CLMP, PLSCR4, DAPK2, MPP7, DEFB1, GEM, NPBWR1, CACNA2D1, JUP, GABRE, ME1, MAGEA2B, CELSR2, HNMT, ARHGAP27, SULT4A1, ISM2, GSDMC, IYD, THSD1, COCH, ZBED2, PRSS8, CHST10, TSTD1, BTBD16, CES4A, SPINK5, TBX3, SACK1F, ZNF22, MMP7, CPZ, ZFPM2, TSPAN4, FGFBP1, EXD3, CD101, CFB, RNF128, TGM2, CYRIA, PLEKHG6, CCBE1, C3, TNFSF12, RASSF6, GSTT2B, KCNMB4, TFCP2L1, EVA1A, MYO5C, CCN2, KATNAL2, IL7, HSD17B8, LRRIQ1, PHLDB1, CDCA7L, MACROD2, SULT1E1, HOXA7, SLC7A5, EFNB3, TNIK, PTCHD4, KLHL3, ZNF311, SUSD4, MYH14, GRAMD1C, DNM1, TAGLN, ADAMTS6, TLR2, KRT16, FBN2, RGCC, SCNN1B, GADD45G, PLLP, EFNA1, KCNK3, FUOM, SOWAHB, PADI3, SLC4A4, CYP4X1, CPT1A, ALPK3, HOXB13, OGFRL1, MT2A, STON2, CYP2S1, DSEL, CD38, CFAP20DC, POGLUT3, MYH16, DEPTOR, RRAGD, WNT5B, SPOCD1, TMC4, ANKRD6, RAB11FIP4, DHRS9, IDO1, MMP2, FAAH, TNS4, DENND2D, POPDC3, PRKD1, PRKCQ, TBX20, IL33, TMEM163, GPX2, CAPNS2, KLHDC7B, ATP2C1, UPK1A, UGT1A10, MID1, COL6A2, SLC2A9, LY75, SLC6A11, CALHM5, SLC7A8, ZNF717, PLEKHG7, ZNF880, ANKRD29, ZDHHC11, EEF1A2, RASA3, BMP4, CTSH, FOXL2, CKB, FSD1, KRT4, CD96, EPHB6, ZNF254, LYLDT1, KLF8, P3H3, ANXA10, LNX1, FMNL3, ANK1, EEPD1, KHDC1, CDC42EP5, KRABD1, GATM, GFPT2, COXFA4L2, CAVIN2, RIMKLA, FOXE1, HSPA1A, ZNF568, KIF26B, GPR176, MYADM, RHOV, KIRREL1, APOC1, ACP3, KRT79, CRABP2, ITGBL1, BSPRY, EMP3, BMERB1, PDK4, FAM174B, ZNF528, FOS, RBP4, TIAM2, GAS7, SBK1, LMX1B, PIR, ST6GALNAC1, BCHE, TPD52L1, SHISAL1, CYP24A1, PLEKHA6, DTX4, ACOXL, MAGEA6, MAGEH1, SIX2, IGFBP2, SDR16C5, IL17RE, KLF5, ZNF345, NIPAL4, MYLK, KLHDC8B, DMRT2, MAGEA2, ANOS1, MAGEA12, CYB5A, OVCH2, COL4A2, PIK3R1, PRDX1, TMEM40, CYSRT1, PEG10, PROC, PAPPA, DPY19L2, CCL22, ICAM2, CGB7, ZNF483, STEAP4, CBLC, PRR15, MMP16, BLNK, PPP1R3C, RTL8B, ATP6V1B1, LIPH, HAS2, TGM5, ALOX15, BDKRB2, IRAG2, MGAT5B, LAPTM5, SORCS2, COX6B2, JAG2, SLC44A4, ST8SIA1, TRPV2, CLU, AOX1, RBBP8NL, IFITM2, EFS, FIBCD1, HSD3B7, HOXC8, SYT1, CTSZ, SEC16B, LRATD1, SLCO1B3, ARHGAP24, XYLT1, SPRED3, TIMP2, TMEM47, FKBP10, SPDEF, QPCT, PLEKHA7, PLIN2, PLAGL1, CITED4, IRF7, CKMT1B, RNASE7, AMY2B, NHLRC1, PALLD, CMYA5, CIMAP1B, EMP1, SMIM5, S100A9, NES, KCNJ15, C3orf70, CEACAM5, SNX31, CTH, MMP15, LGALS9C, FGF2, SIDT1, MYH15, GLB1L2, PGLYRP3, PSORS1C1, GOLGA6L10, FA2H, PNPLA1, PGLYRP4, UAP1L1, EGLN3, PLIN4, EPHA4, EFNA2, PLXDC2, TSPAN1, BMP2, CAMK4, SLC47A2, ZNF582, ZFP82, ELMO3, MEGF6, AXL, CAVIN1, ETS1, LGR5, PRKG2, HR, SLC14A1, WNT7A, SAA2, SESN3, SPP1, ADGRE2, PGM5, SLPI, CECR2, THSD7A, PPP1R3G, RUNX1, B4GALNT1, DNAJC22, MMP19, RASSF4, ZNF69, APOD, PDE4B, PLA2G4A, RAB31, TLE4, TENM2, WNT11, AGMAT, ELF3, MB, TNK1, GSPT2, HCAR3, ANGPTL4, TFF1, MACC1, CRACDL, ROR1, MOGAT2, NEIL1, CD40, MUC15, FLVCR2, SHH, SLC27A2, VIM, IFNA1, WFDC2, PPM1H, ZNF91, GLIS3, SNCAIP, OSBPL6, PCDHGB1, ZNF491, GRIN2D, KCNQ1, RND2, HCAR1, NR1H3, DHRS4L2, KLHL35, UPK2, ACOT4, HNF4G, GSDMB, ADAMTS7, FNDC4, GATA6, TCN2, EPOR, STXBP1, FSTL4, A2ML1, ANKRD65, RIBC2, ULK2, MYEOV, SOX15, FOXF1, ABTB3, ZNF711, ME3, ZNF829, ESPN, CLCA2, UBD, GAS6, UNC13D, PLA2G2F, RNF157, NPR2, PLAC8, GCNT2, UGT1A3, WNT10A, CA9, CTNND1, MYOM3, DEGS2, CALB1, TMPRSS13, DNER, BAMBI, TRPV6, CGN, SLC15A1, MYO3B, HCLS1, KLK11, DUSP9, TFF3, GDF1, NHERF2, CHRNB1, GPRASP2, DMKN, GRK5, MAF, LPAR3, SYDE1, ADRA2C, P2RX7, ABCA6, TNNT3, VANGL2, ZNF90, HS3ST5, FBP1, PAX8, RNF182, PADI2, ATF7IP2, SYT12, NTS, ERP27, P4HTM, C5orf46, SACK1C, DLX5, SLC15A3, CXCL11, EPDR1, NDRG1, CD44, SLC9A2, EREG, SRPX2, OLFML2A, TGFB2, TMEM45B, NEFL, FAM221A, UPK3B, TNC, B4GALNT4, C11orf86, GULP1, F3, FBXO27, SNTB1, SH3RF3, BIK, LCN2, RPSA2, DOCK4, TRIM9, ACER2, UBE2E2, ALDH2, GPR160, MYT1, PKN1, SYT8, APBB1, FBXO2
Column: mmc1.xlsx-Supp_Table_1-Unnamed_0

Genes (1264): ANXA10, PCDH15, LOXL2, CNFN, MUC16, SLC38A5, PEMT, MEF2B, SLC4A9, LHFPL6, FBN2, DLX3, ASPNAT, SLC24A3, CLDN1, SKAP1, SERPINA4, OTOP3, FAM171B, RFTN2, STRC, CYB561D2, MAFB, PTGS1, SLC15A3, ADAMTS6, NME4, SERPINB3, ITGB6, TGM3, CCNA2, EPN1, ARHGAP22, SLC6A5, DAB2, PEG10, APCDD1, SEMA4A, CEP85L, CYP3A5, WASF2, GGT6, DSG2, ZNF829, FGF6, SOX21, PDGFA, ABCA3, BRSK2, LGALS2, IVL, IL17RE, ACKR3, ZNF346, GPX3, FXYD6, EVI2A, CNIH4, CDC50B, TGM2, BCL11A, COL12A1, SPON2, ICA1, PSG3, CHST10, SPRR3, ST14, PFKFB3, MUC21, DHRS9, TCF20, KRT15, PKN2, RIMS2, CREG2, BNIPL, SPRED3, KLHL24, LGALS1, CERS4, ACER2, TBC1D2, LY6D, NLRC3, CEP20, TMPRSS11D, TCF21, MUC20, HSD17B3, CNBD2, PRKD1, SPINK8, ZEB2, ALOX12B, FUT2, ADH1C, TRPV3, CADPS2, B3GALT5, C1orf210, FZD3, PLA2G2A, SRR, APLP1, PROM2, ZNF285, NAA11, HOXD10, KRT5, ALPP, SLC6A12, EPHX2, FGFR4, SOSTDC1, CNRIP1, NCR3LG1, GPC1, ZNF683, WNK2, MPP7, CACNA2D2, TBX21, LRIG3, PALMD, RNF44, ERICH3, DMRTA2, TBC1D31, TBX2, ADAMTSL5, ADAMTS16, DAPL1, SLC43A1, FAM171A2, CRYL1, ZNF595, RHOV, KLHDC7B, IL20RA, COL6A1, CCNA1, SPRR4, SNED1, AXIN2, PRSS8, EDN3, KCNK5, FAM110C, MMP1, SUSD2, OLFM4, FAR2, RNF183, SH2B3, NECTIN1, NRIP3, IL34, RASSF7, ZNF880, C1orf116, SELENBP1, KLHL30, WNT4, RNF39, C1QL1, DOCK11, SACS, OR8D1, CYB561D1, FBXL8, CCL22, TPD52L2, PNN, LSP1, PTH2R, SERPINB11, CD37, SALL1, DCN, CARD9, KRT13, RASSF4, STX2, SLCO4A1, TNS4, GNAI1, B3GNT5, RGS17, CCDC74A, NXT2, BCL11B, PTPN6, NLGN2, TLR6, CLCA2, CEACAM20, GRHL1, S100A13, FRK, KLK7, SPRR1B, INPP5D, SULT1E1, ESR1, MDFI, MSRA, MERTK, SLC43A2, PSCA, DSG4, RTN4RL2, KLF10, GMPR, RNF182, PNPLA1, LRG1, IRF6, SLFN12, XKRX, PROCR, ANXA9, EFS, ZNF215, NLRP2, ZNF682, B3GALT4, FN1, TCN2, CCDC8, CARD8, KRT6C, SLC10A6, DCHS1, SLC2A7, MTCL1, TMEM63C, TMEM80, DLL4, VANGL2, RIMS1, ENPP4, PLIN3, MPZL2, ZNF345, GAB3, ME3, CCL23, DMRT2, PITX2, SYT12, PRSS21, RAPGEFL1, DOK1, CBLC, ZEB1, CERT1, ESRP2, TNNI2, SNCG, TFPI, RAB11FIP4, ATP6V0E2, SDK2, SLC7A9, SAGE1, SULF2, TC2N, WNT11, DSC2, PHETA2, NFATC2, SYK, LPAR5, SLC6A3, ZNF614, SYT11, IMPA2, PKP3, VEPH1, PLEKHG7, KRT78, DUOX1, NYNRIN, CNKSR2, MAN1A1, ADAM22, DUSP10, MAP1B, NR2F1, RRAGD, GNG11, SCNN1B, NGEF, BPIFB1, SLC9C1, PIP4P2, RASEF, ZNF569, ARMCX2, RPSA2, PPP1R9A, FOXN1, SLC6A4, DPY19L2, SIMC1, VGLL4, NMNAT3, BMP6, ITGB3, DENND2A, CNTN1, KLK6, OR51B6, PTPRM, SPTSSB, EPHA1, CD302, OPHN1, MPZL1, ARMCX1, GJB3, KLC3, STEAP4, TMSB15B, MGST2, ADAM23, NOD2, SPINK7, BPNT2, CES2, PKP4, KRTCAP3, SDR16C5, NIPAL4, LPIN3, TSPAN10, FGFR2, CXCL14, ZFP14, ARNT2, SOWAHC, SCEL, CLDN2, STARD10, GPC2, MAF, PPP1R3C, AMIGO2, PITX1, ACP3, SOBP, PKN1, WIPF2, GPNMB, GALNT3, ZNF613, IL33, FOSB, VSIR, NOTCH3, COL16A1, UGT1A7, SLC15A2, S100A7A, HBE1, HOXB5, CRACD, ZNF853, DPYSL2, NPNT, AADACL3, LPL, APBB2, MAP3K7CL, ATP6V1B1, S100A12, SLC9A9, B3GNT6, SLC7A5, BPIFB2, TRIM29, SUSD3, RASSF5, CXCL17, GRHL3, TMEM184A, ADAMTSL4, H3C3, DOCK4, RNF157, GLRB, LCN2, AQP3, TREM2, CLTB, RASGEF1B, NID2, FKBP7, HOXB9, PCOLCE, JAG2, EPN2, SGPP2, CFAP299, SLPI, SLC10A7, ZNF286A, CLCA4, GJC2, FKBP10, TTC23, MAGEH1, PKP1, BICDL2, CALB2, KRT6B, SERPINB12, MAN1A2, TMPRSS11A, SPRR1A, ZNF750, HLA-DPA1, CARD14, DHRS4L2, TGIF2, SLC6A15, HMGCS2, HLA-B, PMP22, ZFP82, CT45A6, KRT10, HOXB8, ANXA8L1, ZNF789, TMPRSS11E, DGKA, GPRIN2, PRSS23, NLRP3, ELOVL3, MYADM, WSCD1, SACK1A, ATP6V1B2, MAP3K12, CD44, RHCG, QPCT, MUC1, APBA3, PRR15L, CCN2, ZNF585B, RAB11FIP5, ADAM20, KCNJ16, WASF1, SRGN, USH1G, KLRG2, GPR153, LIPK, HSD17B2, CLDN4, VWA2, ZNF214, TPD52L1, CNTNAP2, RARRES1, CES1, PCSK5, CNTNAP4, TTC9, DNM2, DISP3, RARRES2, MSMB, CDH1, KRTAP2-3, MYO5B, GRTP1, GPRIN3, CAMK1D, TMPRSS5, PTGS2, RDH12, DLG4, ZNF100, RAB6B, CDH2, ENPP2, ANKRD44, TENM2, TTYH3, ENG, CACNA2D1, AP1S2, ACOT12, NPSR1, ADTRP, HAS3, NCCRP1, ADAMTS7, IFT88, NAV3, MYH15, B4GALNT4, SLC7A8, GJB6, C16orf46, ICAM2, GABRE, TTYH2, SH3RF2, PI16, NAA16, IL36R, ADD3, RASGEF1A, BLID, NID1, RBPMS2, ADAM19, CRTAP, TRIM36, SLC2A6, ACTA2, GJB7, OGDHL, CALML3, TACC2, FBP2, CT45A3, ZNF256, DRC11, GRAMD2A, EDN2, PLSCR4, S100A1, NRG2, HOXB7, P3H3, PI15, KIAA0513, LGALS9C, SUSD6, CNTNAP5, SCN5A, ZNF567, ARL4C, ADGRF4, NECTIN2, SCARF1, PLSCR5, PYGO1, CDR2, TCIM, DMKN, PI3, SOX12, ACER3, COX6B2, GCNT2, AP1M1, CHST8, DUOX2, FA2H, CEACAM5, FUT8, FOXE1, MFAP5, CACNG6, AASS, EPHA2, TBX1, EPHB4, PIMREG, SYDE2, NEBL, LGALS9B, ZNF596, NFATC3, ST6GALNAC3, PKIA, OR5P2, CRYBG2, FAM133A, PSG2, TINCR, PRXL2A, FAM50B, RPTN, PITPNM3, SYNE1, TBXA2R, HOXD3, KLK5, CLCN6, DCAF7, ERBB3, SPRR2E, IGSF10, FBN1, RGS18, S100A14, VGLL2, ADD2, MMP28, HTR7, UBE2U, UPK3BL1, RNF43, RGPD2, SDR9C7, VIPR2, AKAP13, SGCB, SESN3, DOCK2, C5orf34, ELK3, S100A4, SUSD5, C9orf153, FKBP11, B3GNT3, PTGES, RAB39B, CRB3, STARD6, CALML4, BCAT1, CAPS2, AKR1B10, KLK9, MB, LYLDT1, PTPRZ2, MYCL, BDKRB1, HOXD9, BAP1, OTOP2, ARHGAP9, ZNF268, ARHGAP8, S100A7, BMP2, HLA-DRA, MSLN, EPB41L3, HOXD4, TTLL8, TIMP3, KRT4, CEACAM6, HYAL1, FREY1, EFNB1, LRRC75B, CDK18, PHACTR1, HSPB3, ANKRD23, S100P, FZD2, TCN1, CRYAA, EPB41L2, GGT7, EFNA1, TGIF1, CCDC7, POU2AF3, NRG4, EFNB2, MUCL1, PHLDB1, A2ML1, SPESP1, VPS35L, MARK4, PREX2, DSG3, MUC17, TUBA1A, CLIC5, MMP2, PRRG3, PGLYRP3, KRT77, WNT5B, ARHGAP15, NRGN, ZNF254, HEY1, SCGB1A1, ABR, SYNM, FRMD5, FXYD5, NPL, SLC6A14, FLI1, ZDHHC2, KLK15, SLC22A4, COL17A1, ENPP1, CD36, CNIH3, ELL3, LRRC75A, MLPH, WNK3, LYNX1, CDKN2A, IL20RB, SERPINB13, ADGRF5, MMP10, CLGN, DCLK2, FAT4, KLF9, TNNT3, PGLYRP4, OVOL1, DUOXA1, PPBP, SLC7A6, ELOVL2, SCML2, DEFB4A, TENM3, NTS, FAM20C, B4GALNT2, TSPAN11, CEP15, GNG12, AMIGO1, SATB1, FYN, PTCHD1, MUC2, CAVIN3, ESPN, CFAP91, PLXNC1, TLR5, FNDC4, ITGA11, FXYD4, TBX20, FGF5, ADRB3, ENDOD1, GDF11, PPARGC1B, PAPPA2, ELMO3, YPEL1, ENPP5, ATP10B, FMNL1, FMNL2, TNFRSF19, RDH16, DLL1, DLX4, ALDH3B2, LAD1, GCLM, RAB27B, SERPINB4, NME5, PLEKHG6, STARD9, DUOXA2, QTGAL, AKAP12, SPDEF, FYB1, CLEC7A, DR1, OR5P3, UGT1A6, FNDC5, EDAR, HYAL2, PRODH, IRF7, LTB4R2, ZSCAN20, NNMT, RBBP8NL, SACK1C, SNPH, MSRB3, GJC1, LURAP1L, DOK2, KRT80, TTC29, SLC6A8, ZBTB33, EMP3, CTNND2, LPIN2, SHH, WIPF1, CLDN9, DCLK3, KLK12, ZNF93, CYP4F3, TGM1, BBOX1, FSD2, ZNF568, DLG5, DPY19L3, ZNF385D, KDF1, KRT16, APBA2, ANXA6, RTL1, ZNF737, SLC2A1, SKAP2, KLK11, RGPD3, ANKRD22, ARHGAP40, TACC3, CLIC4, ITGB4, DEFB1, SLFN11, NECTIN4, HABP4, HR, CCL28, GSTA2, CYS1, GBP6, SUSD4, ZNF570, KIF13A, VIM, PRRG2, MREG, ARHGAP23, GCSAM, SACK1E, MOB3B, OR8A1, KLF2, TMPRSS13, DPYSL3, TRPV2, P2RY2, SOX15, EPHB3, ASPHD1, DMRT3, BDKRB2, CALML5, SLC22A3, ZNF91, KRTDAP, OR8G5, KRT6A, SLC1A4, FLG, FBXL7, NICOL1, EGFR, ARHGEF4, RGPD1, TENM1, DIPK1A, FKBP8, RAB3B, ZNF566, DLK2, NRARP, CSTA, VDR, FAM53B, PTPRC, CAMK4, SERPINB5, CRNN, ELK4, ZNF101, KLHL23, ADHFE1, APLP2, RUNX3, MYH16, BSPRY, CMTM7, PAX6, RDH13, TFCP2L1, ZDHHC3, ZNF30, FRRS1, KIF5C, AADACL2, CYP2C19, KRT18, COL4A2, KCNJ15, FBP1, MTCL3, PTPN7, C9orf152, NLGN3, TIMP2, SETD9, SACK1F, DNM3, CT45A1, KCNK6, GLIS3, CERS3, ASPHD2, CLEC4C, FOXN2, MARVELD3, PAEP, ZNF347, KRT1, SLC6A9, KCNF1, ARHGEF5, PPP1R1B, AK6, GHR, TBCEL, UPK1B, MAP3K13, TTC22, GJB5, ZNF615, DTX4, PKP2, PDGFRL, TRPC1, HSD11B2, SLC24A4, DUSP9, GPX2, IL1R2, TBC1D1, VGLL1, ZNF616, PFKFB2, MOCS1, FARP2, SLC4A8, CACNB4, SYT9, S100A9, DPYSL4, CYBRD1, BCAT2, CNTN2, CDC42BPG, PBX3, SLC1A5, DLL3, DAPP1, CLIC3, APBB1, GALNT4, TMPRSS4, S100A8, CNKSR1, TBX3, OVOL3, ADAM8, HHEX, PREX1, CCDC88A, UCHL1, KRT9, ABCA13, CD101, TMEM45B, GM2A, ZNF90, ZNF350, HSD17B14, PAX7, PLA2G4F, LRFN5, ESR2, MYH14, ZFP2, EPHX3, CASP14, ARSL, CRACDL, BMP3, SYDE1, JCAD, COL6A3, SYT8, CLDN7, ZNF257, FAM184A, SATB2, GPR15LG, SMO, ZNF850, LYPD3, DSG1, CALB1, FGF2, PCSK6, NBEA, OVCH2, CIDEB, ITGA4, PIANP, ZBED3, AKR1C1, ZNF420, GPR158, MPV17L, MPPED2, SLC6A2, AREG, CHST11, AP1S3, EFNA2, TP53AIP1, CFAP54, HNF1B, ZMYM6, KLK10, BATF3, PLIN2, ST6GALNAC2, PERP, MAOA, DNAAF1, CTNND1, SLFN13, POF1B, MOCS2, NOTCH1, LRRC8C, CNTNAP1, CMTM8, KRT31, VIPR1, KRT14, KRT7, AJUBA, AK5, KLHL31, ATP8B2, IL1RN, KRT2, KLK8, FNBP1L, CEACAM19, SYT7, MAGEA9B, GSTA1, NECTIN3, SYNE4, SBSN, TRIM37, GCNT3, PTPRZ1, GBP7, VSTM5, GPX8, ANKRD45, CRABP2, HEPHL1, TRPV6, TGFBR3, CDHR1, KLC4, JAM3, IGSF5, C6orf132, STARD5, OVOL2, ADAMTS17, RFTN1, SLC38A6, OR8B4, SDCBP2, GRHL2, PDPN, LGALS7B, JADE1, MYO1C, ARHGEF26, NR2F2, CDK19, LYPD2, HOXB6, PLCH2, XKR6, C1QL2, GLIPR2, SFMBT2, SFXN5, ARHGEF17, COL6A2, GSDMC, WFDC6, MGST1, PRKD2, SYNE3, FRMD6, MACF1, GCNT4, NRG3, THEM5, FXYD3, CA3, RASA3, HOXD8, FBH1, AQP4, RASSF6, FGD3, KLK13, KRT17, GEM, TIMP1, OR51B5, PALLD, FMNL3, PBX4, RASA4, ITGB7, PRTG, PRRX2, ADH7, TMEM170B, PYGO2, CXCL6, MRC2, ANXA7, ITGA10, ZNF738, CTSV, ABCA12, ACOT11, SPARC, FSD1, ILDR2, UPK3B, ZNF571, ADRB2, GCLC, LTB4R, DOCK3, CYP2C18, L1CAM, G0S2, ZNF830, MMP11, B3GNT4, IL1RAP, CRMP1, CACNG7, CA2, WFDC5, SV2A, EYA4, EFEMP2, ADAM9, SACK1B, LRRC4B, STARD8, RAB25, CLDN8, CFAP251, HAS2, DSC3, ELAPOR1, B4GALNT3, KLK14, CALML6, DOCK5, TTLL7, MAL, DCP1B, PNLIPRP3, SLC6A11, CHST7, SGCE, IL1RAPL2, ILDR1, IGSF9B, PHLDB2, KRT32, EPDR1, BMERB1, CYP4B1, FARP1, BNC2, GJB4, AJAP1, ZNF234, ERBB4, ITPR1, PLAAT2, MAP7, MAB21L3, RECK, LUM, SIGLEC15, ZNF793, PRSS22, CDHR2, IGSF9, THEM6, CT45A5, CLCN5, JADE3, FBXO17, MARK3, NOTCH4, SVIP, MCTP2, VSNL1, MAB21L4, ARHGEF16, AP1M2, FGF1, HLA-C, PRKAB2, WNT10A, CEACAM7, RAB26, TNNI3, FAM131C, WDR54, TTC28, CAPNS2, LRRC49, AIM2, TCEA3, NT5E, TMEM79, FGFR3, ZNF585A, LOXL4
Column: mmc2.xlsx-SCaBERvsbasal_sig_genes-Unnamed_0

Genes (436): TBC1D4, FOXQ1, PSAT1, LUM, CHAC1, PGM5, SIDT1, TFF3, PHGDH, CDH26, VILL, CEACAM5, IFI44, COL5A2, SOX15, BCAM, DEGS2, ERG, PGLYRP3, CGA, HCAR2, MTHFD2, MYBPC1, CELF2, DACH1, CLDN18, MAN1A1, CLMN, PTN, FSTL4, OLFML2B, IKZF3, NCALD, CXCL14, RAET1G, CAPN5, NYAP2, AGR2, SLC6A11, ABCG1, IL1RN, DEFB1, VSIG2, LIPK, CCDC190, CA12, PCP4L1, IFITM2, PPP1R1B, GSDMB, TNS1, SYNPO2, KANK1, SYT16, SCNN1G, PCDH11Y, SPRR1B, FAR2, NDST4, PSPH, CYBB, SPARC, AFAP1L2, BTBD16, CXCL12, COL4A1, FAM3D, EPB41L1, LTBP3, ZBP1, MUC20, NRN1, PLA2G4E, LIPI, SCGB1A1, ANKFN1, PLLP, ACER2, SLC30A10, CYP1A1, MTMR7, SUSD4, MUC2, CHRNA4, SLC7A2, CX3CL1, SOX2, SELENOP, GAP43, SLC43A1, TGFBR3, SLC9A2, SPINK4, KCNJ5, FGFR3, CRLF1, HERC5, CALML3, KRT5, NSG1, LRIG1, PIK3CG, AMTN, TIMP4, ELN, SORL1, PECAM1, ICOSLG, IVL, PLAT, KRT23, LGALS9B, BICC1, KRT6C, SGCD, DKK3, FSTL1, KRT8, LYPD6, APOL1, STS, FCGR2C, KRTAP5-9, CYP4X1, CSF1R, HOXB9, IFIT1, LGALS9C, ENTPD3, ABAT, PADI1, MMP7, PSCA, CLDN4, COXFA4L2, LIX1L, BAALC, UPK1A, ULBP1, DUOX2, GSDMC, HIC1, DHX58, POTED, SESN2, CREB3L1, KRT15, STC1, TRIB2, GBP6, SELENBP1, PACRG, EGFL6, CTSS, RAB3IL1, ZNF750, CCSER1, BMP7, DACT1, P3H2, CADM1, CRIP2, SACK1C, PLA2R1, RAB27B, LY6E, ELF5, DUSP4, EGR3, SPRR1A, UCP2, CADM2, CAB39L, PLEKHG7, PAPPA2, CRACR2B, CLIC3, FBXO27, LOXL1, NES, KSR2, PRR15L, BCAS1, MPP7, WNT10A, IFITM1, HSH2D, CYP4Z1, HTRA1, ZBTB7C, CYGB, KRT20, ERBB4, TMPRSS2, SYTL2, SMIM5, C9orf152, THRB, PLBD1, CYP4B1, THRA, HDC, TMEM156, SLC15A3, ALDH3B2, CXCL13, SULT1E1, ALOX5, NID1, ECM1, DDIT4, OAS2, EPS8L1, B3GNT3, PURG, NANOG, SERPINB4, RPS6KA2, PNCK, UGT1A7, IL33, IGFBP5, SLC7A5, INSL4, TINCR, STEAP4, CACNG8, DUOXA1, SEMA3B, RBMS3, FCGRT, IFITM3, CLCA4, MMP13, TMEM238L, IFI6, CALB1, RASSF5, IFI44L, PALMD, MAB21L4, DKK4, MAL, KRT6A, PLCE1, DAPK1, S100A6, SCNN1B, NECTIN4, C11orf86, CD96, MMP1, HSD17B2, TSPAN5, EEF1A2, UPK2, CYP3A5, IL18, FRMD4A, GJB4, SOX21, ARMH4, SFRP1, ADH7, NOXA1, SLC14A1, LRG1, AKT3, CEACAM6, PSG4, HS3ST6, CYP4F22, COL16A1, CASZ1, LSAMP, KCTD16, FCGR2B, REN, PODNL1, CEACAM1, GRIA3, SLC16A5, CNTNAP3B, SNX31, TMEM98, KRT4, GRHL3, ITGA1, EFS, ADTRP, OLFM1, SLC9A4, AKR1B10, BEND5, ADH1C, MX1, LTBP2, MX2, HS3ST5, GPR15LG, OLFM4, SLC52A3, ADAMTS6, ODAM, EMP3, SHH, THEM5, GABRA3, CEACAM7, NRG1, SLC15A1, GJA1, DUOXA2, ABCG2, EHD2, HCAR3, RAET1E, FDCSP, CXCL17, PCDH17, SLC6A2, MSI1, OLFML2A, TNFRSF9, ABHD2, LOXL2, SPTSSB, NUGGC, KLHDC7A, CRABP2, ATP1B1, CTH, NUPR1, FAM167A, LGALS9, MUC1, PLXDC2, CYP4F3, ASNS, MYCL, RSAD2, CDH7, CES1, UPK3B, ALOX5AP, CLMP, GGT6, RTP4, GPLD1, SPINK1, IL21R, KRTAP5-8, KRT79, PADI3, PDLIM3, SPRR3, PGCKA1, TPM2, FHL1, AQP3, TTC39A, S100A4, LY6D, DAPL1, QPRT, SERPINB3, FOS, MYL9, OAS1, PSD3, GPR78, FGFBP1, CD38, SERPINB1, TNNT3, SCARA3, CCDC68, NEFL, HS3ST1, NKAIN2, ATP2C2, ANO1, PPM1L, LY6K, TSPAN1, FYN, CALML5, CYP4F8, GNG4, ATP2B4, DMKN, SRPX2, SLC6A9, RASSF9, BARX2, ALDH1A1, S100A7, VGLL1, SERPINB13, KRTAP5-7, PPL, ETV5, RAB39B, LSP1, TYMP, PDGFB, TMPRSS4, KL, ALDH1A3, CMPK2, FAM3B, APOL4, KCNG1, OASL, TMEM163, FCMR, PCSK9, NEGR1, IFIT3, LGR6, SULT2B1, TLE2, ISM2, MMP10, KRT6B, CDK15, SLC3A2, ATP10B, HNMT, SLC1A4, CCL17, APOBEC3G, CLDN16, ARHGAP40, KPNA7, MTSS1
Column: mmc3.xlsx-Supp_Table_4-Unnamed_0

Paper: PMC11782912 (part 1 of 2)
